Paper: PMC11276930
Source: Rummagene, which extracts columns of genes from supplementary tables. Genes are given as human symbols even where the study used another organism, and not in the table's order.

Column: main.nxml-Table_2-CYTO_CHEMO
Genes (56): IGF1, CD40LG, IL15, MMP9, HGF, IL1A, SERPINE1, CTSK, IL18, CXCL8, APC, CCN2, MMP15, ADAM12, IFNG, CXCL12, FGF1, BMP6, MMP1, WNT1, MMP14, ADAM17, FGF2, CSF1, VEGFA, ADAMTS9, PLAT, MMP3, TIMP2, IGF2, BMP2, MMP13, IL1B, INHBB, TIMP3, TNF, EPO, BDNF, LEP, SPP1, FGF10, TGFB2, IL13, NGF, IL11, PLAU, IL4, CCL5, TIMP1, ANGPT2, IL6, CCL8, MMP2, EDN1, TGFB1, TNFSF11

Column: main.nxml-Table_4-FACTOR
Genes (56): CCL26, IL31, TIMP1, IGFBP1, IL6ST, BMP5, ANG, ICAM1, IFNL1, CCL1, CD14, CCL19, TNFRSF1A, MIF, HGF, IGFBP3, EGFR, KDR, BDNF, PF4, CCL5, SIGLEC5, SPP1, PDGFA, ICAM2, CDH1, BMP7, FGF7, SERPINE1, IGFBP6, NTF3, PPBP, TNFRSF1B, VEGFA, PECAM1, CXCL16, IGFBP2, IL18BP, KIT, IL7, FST, CXCL5, IL6R, CCL21, GDNF, CSF1R, PDGFB, FGF4, IL5, IGFBP4, TGFB3, CCL24, TIMP2, MST1, SELL, TGFB1

Column: mmc2.xlsx-Foglio1-Unnamed_2
Genes (5): IL1R1, SLC25A5, KRAS, KLF9, PTPRA

Column: mmc2.xlsx-Foglio1-Unnamed_5
Genes (5): HIF1A, NOB1, EGFR, VEGFA, EYA3

Column: mmc2.xlsx-Foglio1-Unnamed_7
Genes (7): MAP4K4, CD46, MAP3K14, PFKP, ZBTB7A, MTDH, EGFR

Column: mmc2.xlsx-Foglio1-Unnamed_8
Genes (89): CHEK1, REG4, FBXW7, NOS3, IFNG, ATG4A, FGFR3, FAF1, SLC6A4, FGF11, WNT4, DND1, MAPK14, ACVR1B, PIK3R3, CCNA2, CDK1, BCL2L11, XIAP, NCSTN, TMED7, BRCA1, MMP14, JPH2, COPS5, SH3PXD2A, CORO1A, TP53, MXI1, LAMB3, CDKN2A, PAK4, PRDX6, CCND1, GATA3, ZNRD2, E2F2, ZNF217, PSAP, PRKCH, H2AX, FEN1, MYC, HMOX1, NOTCH1, EIF2S3, FURIN, MEN1, ARHGAP19, CDK4, DYRK2, TMEM92, BCAR1, MT1M, S100A8, PCNA, PTPRF, NDST1, LDHB, CARD10, HNF4A, FSCN1, STX16, DEDD, DHFR, TACC3, MLEC, PDGFRB, TNK2, TGFB1, TRIB3, MAP3K9, AURKB, LDHA, PTPN9, IL4, INSIG1, ABCB9, ST7L, POLD1, MAFB, TRIM11, AGPAT2, MAPK7, SP1, HPCA, CYP11B2, CDKN1B, NCAN

Column: mmc2.xlsx-Foglio1-Unnamed_9
Genes (127): EPOR, IRF4, TP53, ACADS, CDKN2D, KCNA1, HMGA2, CDH5, ENPEP, ABTB1, MXD1, MMP26, BTG2, FGFR2, PRKRA, STARD13, TP53INP1, NCOR2, CYP24A1, HK2, BCL2L2, RAF1, GPC1, CSNK2A1, MMP2, MAP3K11, FZD6, NKIRAS2, BAK1, IKZF4, IGF2, LIPA, KLC2, APLN, ERBB3, BMPR1B, VDR, MUC1, TET2, ICAM2, CEBPA, SFRP5, IL6R, LACTB, LIFR, MCL1, SET, BBC3, ERBB2, CDKN2A, MAN1B1, IKZF2, BAX, FOXA1, JAK2, FES, SCNN1A, NTRK3, PIK3CB, DGAT1, MAPK14, PCTP, CD44, ARID3A, GAB2, PTH1R, BMF, AKT1, EGFR, MX1, PPP1CA, IKZF3, PIAS3, CCNJ, MMP13, KLF13, MAP2K7, AHRR, EIF4EBP1, TNF, EIF5A2, ALOX5, GLI1, RPS6KA1, PODXL, APC, NES, GRIN2A, GSS, SMO, TNFAIP3, EPO, NEU1, IGF1R, PHF8, E2F2, ANGPT2, LIN28B, VPS4B, PIK3CD, SGPL1, BCL2, CDK1, ETS1, SPHK1, ARID3B, PIGF, BCL3, E2F3, HMGA1, DUSP6, SMAD4, VPS51, PRDM1, STAT3, CGN, SUV39H1, SEMA4C, TBC1D1, LIN28A, SIRT7, CCNB1, DRAM2, CPSF6, MEGF9, CBFB, DKK3

Column: mmc2.xlsx-Foglio1-Unnamed_10
Genes (141): CLU, GDF5, DNM1L, JAG1, DOCK7, MYD88, ICOSLG, ICAM1, MSLN, FZD6, PSMD9, MSH2, PLOD3, REST, DERL1, CDIP1, SP1, TAP1, IL12A, CEBPB, HNRNPK, EIF4A2, HMGB1, LRP6, TNFAIP3, SOX17, PCGF2, EGFR, BCL10, IGF1R, TLR3, APAF1, PPARA, BCL6, MMP9, VEGFA, RASGRP1, SOCS6, FOXO1, PLAT, ERBB2, IL1B, TGFBI, CBX4, ABCB1, TGFB2, CADM1, TGIF1, IRAK1, DOCK5, RASA1, E2F1, SOX6, SERPINB5, BMPR2, DDAH1, ISCU, STAT3, SETD2, STRN, BASP1, EGLN1, RPS7, UBE2N, ANKRD46, FASLG, MAP2K3, OXTR, SOD3, ANP32A, SMAD7, CDK2AP1, NAV3, NTF3, FBXO11, PCBP1, NFIA, WWC2, SMN1, NCOA3, YOD1, CDC25A, BMI1, RHOB, PPIF, SATB1, WWP1, SIRT2, TIMP3, JMY, TCF21, CASP8, TIAM1, TGFBR3, CCL20, LRRFIP1, TP53BP2, SOCS1, TP63, MT-CO2, RECK, CCR1, BTG2, TRAF7, TM9SF3, MTAP, STUB1, TGFBR2, MEF2C, CDK6, CCR7, TPM1, MSH6, TNFRSF10B, HPGD, BCL2, SERPINI1, PIAS3, NCAPG, PTPN14, RHO, TICAM2, RTN4, DUSP10, PIK3R1, VHL, PTX3, FMOD, SOX5, PDCD4, SMARCA4, NFIB, SOX2, AKT2, PTEN, DAXX, MARCKS, DOCK4, TOPORS, SPRY2, COL4A1

Column: mmc2.xlsx-Foglio1-Unnamed_11
Genes (151): NUDT1, DTD1, TIRAP, PAK4, NEDD9, STAT1, CDKN1A, MYOCD, FZD7, IRS1, BRAF, E2F3, EPAS1, SERINC5, MYO5A, DDX6, ARL6IP5, TMOD3, PXN, IGF1R, EIF4E, F11R, FSCN1, MAP2K6, ADAM17, CEP19, CAMK1D, FXN, MYO6, DDX17, ARF6, JAG1, RPA1, TPM3, COL5A1, PODXL, CCN2, MCM2, AKR1B10, HDAC11, ALPG, CDK6, MUC1, PARP8, NIPSNAP1, SWAP70, COXFA4, CCDC43, SET, SRGAP1, IFNB1, CD40, DDC, CFTR, ADD3, MEST, ROCK1, LYPLA2, FLI1, KREMEN1, SPTLC1, TSPAN6, CPEB4, MIXL1, IGF1, VPS51, CLINT1, SENP1, TGFBR2, APH1A, HLTF, TGFB2, PPM1D, MMP1, ABHD17C, RREB1, ABCC1, TNFSF13, SERPINE1, SPTBN1, PTP4A2, SMAD3, DENND10, SRGAP2, ERG, JADE1, MDM2, SMAD4, ILK, CTNND1, NRAS, POU5F1, RTKN, GMFB, TUG1, YES1, ROBO2, DFFA, ALDH3A1, TPRG1, CDK4, FAM3C, MTMR14, CD36, PPP3CA, NOTCH1, ESR1, NFATC1, FGF10, RPS6KB1, CDH2, WNT2B, VEGFA, IRS2, ETS1, EZH2, ITGB8, MSH3, ABRACL, C11orf65, HOXA9, AP1G1, GOLM1, SOX2, SOX9, EGFR, NAIP, ANGPT2, MYC, TMEM9B, NDRG2, MTDH, SP7, HMGA2, TBX15, KLF5, SMAD2, HDAC2, MYRF, NANOG, BNIP3, SP1, MMP14, ACTB, MMP12, CBFB, SOCS7, CD44, KLF4, PIGF, CD28

Column: mmc2.xlsx-Foglio1-Unnamed_13
Genes (20): DDX23, SMAD7, RCBTB1, PDCD4, FASLG, NFIA, TIMP3, HPGD, FBP1, STAT3, PTEN, EPHA4, MAT2A, LIX1L, FOXM1, SPRY1, ZNF350, MAT2B, RBPMS, ZNF608

Column: mmc2.xlsx-Foglio1-Unnamed_14
Genes (20): CD44, SMAD3, APLN, MYB, PLAU, STMN1, KIT, CCND1, MAX, PRAP1, ETS1, MCL1, KRAS, AKR1C2, NF1, FGF13, ESR1, RAD51, YWHAZ, SHMT2

Column: mmc2.xlsx-Foglio1-Unnamed_15
Genes (29): FOXA1, RNF144B, ATM, ZNRF2, FLT1, CTDSPL, PLK1, BMPR2, FOXO3, MMP13, ZNF215, HS3ST2, ACKR3, ZBTB7A, AKT1, RAP1B, THAP2, IGF2, SMARCA5, SATB1, IGF1R, NCOR2, MTOR, SMAD9, SMAD1, CCN1, HOXA1, FGFR3, FKBP5

Column: mmc2.xlsx-Foglio1-Unnamed_17
Genes (47): TMED7, FOS, ESR1, GRB10, FOXO1, PRDM1, SMAD5, SELE, RUNX2, STAT5A, BBC3, SOCS1, TCEAL1, BMF, BCL2L11, SOD2, TRPS1, TIMP3, PPP2R2A, ABCG2, VGLL4, TP53, DKK2, DICER1, CORO1A, DIRAS3, ARID1A, PLXNC1, CDKN1C, ETS1, TNFSF10, GJA1, PTEN, ICAM1, GNAI3, FOXO3, CD47, KIT, CERS2, MGMT, SSX2IP, PDCD10, CDKN1B, ZNRD2, GNAI2, RECK, MMP1

Column: mmc2.xlsx-Foglio1-Unnamed_18
Genes (81): SSX2IP, DKK2, RIGI, MGMT, ARNT, SELE, PTEN, RECK, TNFSF10, FOXO3, GJA1, DVL2, RUNX1, HOXB5, RAD51, BNIP3, ARIH2, PAK1, MX1, MBD2, ANXA1, BMF, DDIT4, CDKN1B, STMN1, TIMP3, WEE1, HMGA1, BRAP, ATG10, MEOX2, ZEB2, DIRAS3, CXCL12, BCL2L11, MMP2, TRPS1, ESR1, SOCS3, CERS2, PIK3R1, GRB10, MDM2, HIF1A, ETS1, NAIP, TMED7, CREB1, BRWD3, RB1, CORO1A, BECN1, BBC3, USP18, TBK1, DICER1, ASZ1, BNIP3L, MYBL1, APAF1, CREBZF, STAT5A, CTCF, CDKN1C, SOCS5, TCEAL1, ADAMTS6, KIT, ARF4, PDGFA, FMR1, SIRT1, TP53, HMGXB4, FOS, HECTD2, RAB1A, TICAM1, ICAM1, TP53INP1, SOCS1

Column: mmc2.xlsx-Foglio1-Unnamed_19
Genes (15): RAVER2, FKBP5, AKT1, NOX4, MTMR3, SERPINE1, CTDSPL, FGFR3, MTOR, HOXA1, IGF1R, CAPNS1, AGO2, TRIB2, SMARCA5

Column: mmc2.xlsx-Foglio1-Unnamed_20
Genes (39): PTEN, MYLIP, BCL2L11, MTUS1, BACE1, HIPK1, ESR1, MYCN, TNFRSF12A, ATXN1, PPP2R5E, MXD1, PRKAA1, TGFBR2, BMPR2, NCOA3, F8, SMAD4, SOCS1, HIPK3, CIT, BCL3, CCL1, PITX1, DNMT1, ARID4B, AQP5, TLR2, TNFAIP3, CUL5, KAT2B, CYP19A1, TP53, PKNOX1, MTOR, CLOCK, HOXA9, SOCS3, GCM1

Column: mmc2.xlsx-Foglio1-Unnamed_23
Genes (49): RAB15, SUFU, XBP1, ASF1B, BCL2L11, QKI, TP53, PIM1, LTF, CPD, ATF4, MAP2K3, ABCB1, CADM1, ARL2, CDK6, UBE2I, BCL2, PTEN, SEMA4D, FGFR1, PLXNB1, ALPK2, BCL2L2, LZTS1, CD274, PAPPA, EZH2, PSMD10, ING4, POU4F2, BIRC5, MAPK1, IKBKB, CTNNB1, SRGAP2, JAG1, TWIST1, CCL5, BAX, NRAS, VEGFA, POR, MEF2C, MAPK8, GALNT7, HDGF, SRGAP1, GSR

Column: mmc2.xlsx-Foglio1-Unnamed_24
Genes (11): RXRA, CLTC, RAC1, MT-ND5, TGFB1, EP300, EGFR, ADM, ACVR1B, SMAD4, CUL2

Column: mmc2.xlsx-Foglio1-Unnamed_25
Genes (19): SOX4, SLC16A2, RPS6KA3, CDK9, BASP1, CTDSP2, TMC7, LRRC8A, CDK6, YBX3, IL1A, EGR1, MDM4, SATB1, TET1, NDST1, NOTCH2, CEBPB, CCND2

Column: mmc2.xlsx-Foglio1-Unnamed_26
Genes (30): HGF, FLT1, FOXA2, FUT4, TFAM, CAV2, PAK4, DNAJA4, STAT3, APOE, MAPK1, PTGS2, CDK7, ITGA3, ZHX1, UCK2, CD151, SMARCA2, MAPK9, MET, AKT1, VEGFA, CD44, STK11, MTOR, MAPK8, KDR, IGF1, MAPK14, YAP1

Column: mmc2.xlsx-Foglio1-Unnamed_27
Genes (134): ATG4A, ATG4C, NANOG, RBP2, GALNT7, ATG4D, PEA15, IMPDH2, FOS, AIP, ATG7, NOTCH2, CYBB, MTA2, IGF2BP3, HNF4G, NR4A2, ATG5, XBP1, E2F1, FUT8, ULBP2, IFNB1, YY1, KLF12, TREM2, RICTOR, MAGEA12, DGUOK, RCAN1, MET, BMP7, AXIN2, WNT1, TP53, SMAD4, PRKD1, POU5F1, CDKN2A, MYCN, MAGEA3, MYB, ATG4B, CCNE2, SRC, PCBP2, BAX, NAMPT, MDM4, TCF7, GAS1, BCL2, GFRA3, BECN1, VEGFA, IMPA1, CDKN2C, HMGB1, AR, MAGEA6, INHBB, CD24, FOSL1, SOX2, MAGEA2, CDC25A, LDHA, FKBP1B, STMN1, LEF1, KLB, GDF5, SIRT7, CCL22, TNF, ERBB2, CXCL11, EPHA5, DLL1, SNAI1, FOXP1, KLF4, NUMB, HNF4A, PAM, RAD51, ARHGDIB, HDAC1, PIK3CG, PDGFRB, AKT1, MAP3K9, JAG1, BIRC5, KDM4A, CCND1, CEBPB, CCND3, ACSL1, FLOT2, KIT, MAP2K1, SPI1, PDGFRA, E2F3, NOTCH1, SYT1, CXCR3, VAMP2, L1CAM, GRM7, IL6R, STX1A, AXL, SIRT6, AGTR1, ANK3, CDK4, PPP1R10, ZAP70, CDK6, SIRT1, PPARA, CSF1R, NLRC5, CACNB3, TGIF2, ACSL4, DMAC2L, PPP1CC, CD44, KCNH2, KCNH1, MYC

Column: mmc2.xlsx-Foglio1-Unnamed_28
Genes (51): CDC34, CDC25A, E2F2, CTHRC1, AKT2, ACVR1, CPEB3, STAT1, UHRF1, HRAS, TNFRSF10B, HMGA2, CPEB1, ANAPC1, EDN1, AURKB, LGR4, IFNB1, IGF1R, PDGFRA, ACTG1, PRDM1, CYP2J2, COL3A1, RPIA, TGFBR1, HMGA1, IGF2BP1, IGF2BP2, LRIG1, CDC25B, CCNA1, AGO1, CCND1, SERP1, LIN28A, LIN28B, STAT5A, TLR4, NRAS, NR2E1, HAS2, SOCS1, IRS2, CCNA2, CCND2, MTPN, CDK6, RDH10, CPEB4, EZH2

Column: mmc2.xlsx-Foglio1-Unnamed_30
Genes (49): BMPR2, MAP2K4, RGS5, ESR2, HIPK3, BCL2L11, KLF2, KLF4, CPEB2, PHLPP1, DNMT1, SIRT1, LASP1, OSBPL8, TGFBR2, MAPK8, NR1H4, HIPK1, CDH1, WWOX, CD69, SOCS5, DUSP10, ARID4B, TGFBR1, HDAC2, RFFL, MYLIP, TP53, FBXW7, TP63, KAT2B, NRF1, SMAD7, OSBPL2, LATS2, STAT3, IBSP, MYCBP2, RAD21, ITGA5, MAPRE1, MTO1, IKZF1, TF, SP1, PCGF5, PTEN, CCL8

Column: mmc2.xlsx-Foglio1-Unnamed_31
Genes (5): BCL2, HUS1, IGF1, PTEN, MTMR6

Column: mmc2.xlsx-Foglio1-Unnamed_32
Genes (32): HOXA1, ACSL1, RASAL2, TP53, SIX1, NUAK1, BCL2, EIF5A2, BECN1, MBNL3, SNAI1, MINPP1, TFEB, NOTCH1, BCL9, MBNL2, EIF2S1, DLL4, SOCS1, DNMT1, BCL6, RUNX2, RRM2, SMAD1, CCNE2, PDGFRB, CAT, MBNL1, SERPINE1, CTHRC1, ATG12, ERG

Column: mmc2.xlsx-Foglio1-Unnamed_34
Genes (86): IGF1, ATM, CHORDC1, TDG, SMAD4, IL6, SERBP1, IFNB1, MTDH, CPEB2, CPEB3, GDAP1, FUT8, CCN2, PLAG1, ST8SIA4, EZH2, HMGA1, CHEK1, NAMPT, CDK8, BAG4, PRDX3, NRP1, CCND2, ARL4C, RCBTB1, HGF, PTPN13, PTEN, HMGA2, PFDN4, SMAD1, CREB1, CDC6, STRADB, ADAM17, TUT4, PRKCD, ULK1, ITGA5, NRAS, DNMT3B, GSK3B, DUSP5, CCNE2, RB1, CHD1, CD38, CCNE1, UBE3A, ABCA1, HOXA5, WEE1, PHB1, PLOD2, JAG1, E2F2, ACVR1, TET2, PTGS2, ESR1, ULK2, AMACR, TGFBR2, NOS2, PIK3CG, LARP1, CKS2, ST3GAL6, CCND1, FGF9, MYC, TRPC6, USP35, SHC4, CDK6, MALT1, MAP3K2, DUSP4, TGFBR1, LIN28B, PIK3C2A, CPEB4, MCL1, LOXL2

Column: mmc2.xlsx-Foglio1-Unnamed_35
Genes (68): SLC1A2, DMD, RDX, ARPC5, PRKCE, SP7, EMSY, MMP16, LATS2, HOXC13, DOCK1, PPP2R2A, SPRED2, NUMB, MMP3, RHOA, SPRY1, CDK1, XRCC5, ABCB9, SPRED1, GNA13, ITGA5, RASA1, CXCL12, STK40, FZD3, SPRY4, MET, JAZF1, CREG1, KLF13, E2F2, RHOBTB1, MAP4K4, DKK1, NFAT5, SELE, BAP1, MLH1, ICAM1, SOX4, FOXP3, SLC20A1, SRC, TBXA2R, IL25, HIF1A, CASR, SMAD4, ARID1A, ACOX1, DACT3, FOXO3, C1QTNF9, RET, TIAM1, SPRY3, WASF3, YY1, MCM2, SATB2, STMN1, HIF1AN, MPRIP, RAB27A, ETS1, SGPP2

Column: mmc2.xlsx-Foglio1-Unnamed_36
Genes (44): BECN1, RUNX2, RASAL2, DDIT4, IDH1, BCL9, CASP3, TGIF2, IER2, REV1, CCN2, CCND2, EIF2S1, FASN, SMAD1, NOTCH1, DNMT1, RFX6, SERPINE1, BCL2L11, HSPA4, UBE2I, SNAI1, F8, CAMK2D, PAK1, SNAI2, IL11, MCL1, ACSL1, MTTP, RARB, DLL4, CDC42, SOCS3, TWF1, HDAC4, VIM, MTA1, FANCF, NCOR2, JAK1, FOXO3, TP53

Column: mmc2.xlsx-Foglio1-Unnamed_37
Genes (34): SOX6, KLHL11, SOX4, TLN2, MUC13, SPRY1, RB1, RASA1, PIK3R3, MMP9, SPRED1, ARHGAP32, GDF5, SMAD2, TJAP1, CRK, FOXO1, FOXO3, CCNB1, HBEGF, AGO2, YY1AP1, CCNA2, CDKN1A, SOX5, MAPK1, JPT1, RAF1, OCLN, SLC2A1, GSK3B, EGFR, IRAK4, SIRT1

Column: mmc2.xlsx-Foglio1-Unnamed_38
Genes (6): PTEN, MXD1, NFIA, DRD1, NR3C1, YBX1

Column: mmc2.xlsx-Foglio1-Unnamed_39
Genes (55): STMN1, LDHA, FOXP3, BDNF, PTPN1, EFNA3, COXFA4, NPTX1, PTBP3, LDHB, DDAH1, RAD52, SMAD2, INPP5A, HIF1A, MNT, THSD7A, BNIP3, PLK1, NCAM1, PTPN2, TFRC, FABP4, TP53I11, P4HB, CPEB2, BTK, IGFBP3, COL4A2, FOXN3, HOXA1, VMP1, E2F3, CASP8AP2, PIM1, AIFM3, ATG7, SH3BGRL, HSD17B1, SDHD, ISCU, DIMT1, FGFRL1, MRE11, GPD1L, XPA, HOXA9, TWIST1, MCM3, ALDH5A1, GATA1, HIF3A, EHD2, BRCA2, KCMF1

Column: mmc2.xlsx-Foglio1-Unnamed_40
Genes (35): AP2M1, APLN, PEBP1, NCOA6, TPD52, MBD2, HOXD10, SERPINF2, PTX3, RASSF8, FOSB, CDC42, PAK2, PHLPP1, TRIB1, MTOR, API5, EDNRA, NIT1, KRAS, SMAD4, BCL2, DIO1, DPYSL2, CASP3, RAC1, GSK3B, FXN, PHLPP2, KLK10, CASP7, TCEAL1, EYA4, CDH1, CXCR4

Column: mmc2.xlsx-Foglio1-Unnamed_41
Genes (5): ARID3A, IGF1R, RAVER2, RASSF4, MTOR

Column: mmc2.xlsx-Foglio1-Unnamed_42
Genes (11): MTHFD1, FOXO3, PMAIP1, TUSC2, MAPK1, RAN, NSUN5, BMF, VDAC1, FOXJ2, CD82

Column: mmc2.xlsx-Foglio1-Unnamed_43
Genes (43): FOXQ1, TIMP2, ULK1, PTEN, ERCC1, SIRPA, FAS, LIMK1, MFN2, MGST2, APC, SLC2A3, RBL2, BCL10, RARB, APP, CCND1, STAT3, VEGFA, ATG7, BMP2, RUNX1, MAPK9, FASTK, RB1, CDKN1A, IL10, MYLIP, BTG3, HIPK3, CDX2, CYP19A1, HIF1A, RND3, CASP7, E2F1, HMGA2, TGFBR2, MYB, ARID4B, CXCL8, RUNX3, ATM

Column: mmc2.xlsx-Foglio1-Unnamed_44
Genes (74): PTPRO, RB1, ABL2, ANKH, VEGFA, RB1CC1, PURA, SIRPA, TCEAL1, FBXO31, UBE2C, WEE1, E2F1, MYC, DUSP2, ITGB8, MAPK9, RBL1, GJA1, CCND1, TSG101, TRIM32, MAP3K5, PKD1, BMPR2, RGS5, EGR2, TP53INP1, DAPK3, MCL1, BNIP2, TIMP2, STAT3, PHLPP2, NFKBIB, ZFYVE9, NRAS, MEF2D, IRF2, TGFBR1, SMAD7, RUNX3, REST, EPAS1, CRIM1, TGFBR2, PPP2R2A, PPARG, ATG16L1, KIF26B, BCL2L11, RUNX1, ARHGAP12, E2F3, BCL2, APP, EGLN3, LIMK1, MAP2K3, BAMBI, CCND2, HIF1A, MAP3K12, ATG7, PKNOX1, SMAD4, PRKG1, KIT, DNMT1, ERBB3, PTEN, CDKN1A, ETV1, RBL2

Column: mmc2.xlsx-Foglio1-Unnamed_45
Genes (115): COL5A2, COL1A2, SERPINB9, PPP1R13B, IMPDH1, CCNT2, CALCR, KDM5B, DNMT3A, DNMT3B, NMI, GPR85, ALDH5A1, KREMEN2, CDK4, CCND2, DNMT1, ATG9A, CD93, NAV3, MMP2, CPEB3, CDK6, DICER1, PDGFRB, FGA, ITIH5, FOXO3, LAMC2, SFRP2, SLC22A7, LOX, ADAM12, LOXL2, SERPINH1, IGF1, SPARC, RASGRP1, HMGCR, CPEB4, BCL7A, NASP, AKT3, MYCN, COL3A1, QKI, NFIA, AKT2, CACNA1C, SNIP1, PTEN, SAPCD2, FSTL1, SLC25A15, LTBR, ZFP36, CDC42, PIK3R1, COL4A1, CEACAM6, MCL1, RAN, ADAMTS9, TFEB, CLDN1, TET3, SETDB1, ITGA11, VEGFA, CYP2C19, TDG, PXDN, CDK2, PPM1D, TRIM68, PER1, ITGB1, ITGA6, AHR, LPL, MDM2, HBP1, BACE1, MYLK, CRKL, TRAF4, TET1, KLF4, ROBO1, ABL1, VDAC1, CDC7, KEAP1, GSK3B, IFNAR1, DKK1, MUC1, TET2, TNFAIP3, MYC, COL4A2, KMT5C, SRGAP2, FGG, FGB, RNASEL, ELN, S100B, CD276, GLUL, COL10A1, CCND1, BCL2, ICAM1, FBN1

Column: mmc2.xlsx-Foglio1-Unnamed_46
Genes (88): DNMT1, BCL2, BMP2, EPAS1, MMP2, HBP1, WEE1, LDLR, YES1, SOCS6, SMURF1, DAPK3, TNF, TIMP3, NPAT, SMAD4, TLR7, ITGB8, TRIM8, BCL2L11, PTEN, TP53INP1, SMOC2, JAK1, PHLPP1, MEF2D, STAT3, CCL1, PIK3R1, PKNOX1, ZNFX1, FBXO31, MAP3K12, MYC, LIMK1, GPR137B, ADAR, RBL1, APP, SIRPA, SMAD3, NCOA3, ABCA1, RB1, RND3, TCEAL1, HSPB2, PDLIM7, PPP2R2A, TGFBR2, BRCA2, PTPRO, BMPR2, ETV1, TNFSF12, ZBTB4, VEGFA, UBE2C, MFN2, HIF1A, EGR2, CCND2, ZFYVE9, NABP1, CDKN1A, GAP43, CYP7B1, NPAS3, PKD2, E2F1, VIM, CLU, RBL2, VLDLR, E2F3, IGFBP3, DNAJC27, RAD21, SELE, CLOCK, CCND1, ICAM1, KAT2B, TBC1D2, MAPK9, MDM2, TCF3, RUNX1

Column: mmc2.xlsx-Foglio1-Unnamed_47
Genes (27): CSF1, ITGA5, CD274, FGFR3, IGF1R, ATG14, KLF4, TACC3, ALCAM, PIK3R3, IRS1, NRP1, CCND1, WNT1, CCKBR, HLA-G, DNMT1, LIN28B, PTEN, CD151, DKK1, KRAS, FGF2, ADAM17, PDK4, MAFB, TGFA

Column: mmc2.xlsx-Foglio1-Unnamed_48
Genes (24): CDKN1A, CDK4, MAP3K1, NANOG, CD44, MBD2, SLAIN1, AKT1, CCND1, NR2F2, CDK1, GAB2, PTEN, NFIB, METTL3, SDC1, LEFTY2, CDK2, TAC1, LEFTY1, DAZAP2, TOB2, BMI1, ABCA1

Column: mmc2.xlsx-Foglio1-Unnamed_49
Genes (15): CDH11, KMT5A, MMP13, SFRP1, SERPINB9, PRDM1, XBP1, MGMT, MAPK4, ZWINT, SKI, RGMA, XRCC3, BAG5, BCL6

Column: mmc2.xlsx-Foglio1-Unnamed_50
Genes (16): MTOR, WT1, TP73, SRR, ERBB2, NLN, IGF2BP1, FADS1, CSPP1, ETV4, ECM1, ING5, PIK3R3, TFAP2A, OGDHL, SRSF6

Column: mmc2.xlsx-Foglio1-Unnamed_51
Genes (54): SFRP2, EBP, HOXB3, LRRC28, MMP2, HMOX1, LEF1, ACTN1, IKBKB, BIRC5, TOB1, GJA1, LAMB3, BMX, MBNL2, MRPS27, POU2F2, EFNA1, DKK2, STAM2, CTNND2, BIRC6, PDGFRA, CDH2, KIT, SOST, VPS51, SMO, VOPP1, HMGB1, SP1, E2F2, GLI2, NUP93, SV2A, RPS6KA3, CDKN1B, CDK6, RET, RPS6KB1, RUNX2, LGR4, WASF3, EGFR, LASP1, OTUD7B, BMI1, PRKDC, SH3GL1, RICTOR, MITF, TFF1, ROBO1, BCL9

Column: mmc2.xlsx-Foglio1-Unnamed_52
Genes (11): CPT1A, CD44, BACE1, SFRP1, H2AX, NRBP1, PTPRJ, KCNH2, PLCE1, MMP16, ABCG2

Column: mmc2.xlsx-Foglio1-Unnamed_53
Genes (58): SERPINE1, MMP13, MMP9, COL1A1, SDC1, HRAS, CD44, KRAS, AKT1, TNF, ATG2B, MAPK7, KLF5, ABL2, SACK1F, IL13RA1, CCN2, IGF1R, JAG1, VASH1, PTGS2, KRT80, TLR2, MACC1, DDX6, NFATC1, EZH2, ITGB1, FSCN1, HNF4A, BCL2, FHIT, NR2C2, FNDC3B, PRRT2, MYO6, BRAF, MMP14, PCMT1, STMN1, DNMT3A, CYP2C9, MMP2, NFKB2, LIMK1, AKT2, COL3A1, DTNB, MDM2, RREB1, ITM2B, GABARAPL1, SLC25A15, ITGB4, HK2, FSTL1, BAG3, OSBPL8

Column: mmc2.xlsx-Foglio1-Unnamed_54
Genes (20): NOB1, BCL2L1, CD274, PRDM16, PKM, ITGA5, FSCN1, CD9, NOTCH2, ETV4, MSH3, GLI1, FGF1, HNRNPA2B1, SP1, SMO, ZEB1, HIPK3, NOTCH1, TFF1

Column: mmc2.xlsx-Foglio1-Unnamed_55
Genes (38): PPARA, MEOX2, ESR1, KLF4, EDN1, TGFBR2, SP1, SATB1, ATG2B, TNF, CSF1, BMPR2, IL18, MYC, HOXA10, PPARGC1A, DICER1, XIAP, APP, RUNX3, MECP2, SLAIN1, DLL4, IGF1, MAFB, PDGFRA, PPARG, MAP3K12, HOXA5, HOXB1, GJA1, TAC1, TGFB1, IFITM1, ATXN1, RAB5A, SMAD4, PTEN

Column: mmc2.xlsx-Foglio1-Unnamed_56
Genes (73): CDKN1A, IL12B, HMGA1, KDR, WNT3A, TP53, ACSL1, ZYX, TPPP3, ADRB2, PIM1, NCSTN, SOCS3, IGF1R, AKT3, OPRM1, YAP1, PPM1D, BDNF, MTOR, ARL2, UNG, BMI1, GLS2, AXIN2, CCNE1, CLDN2, IRAK2, PURA, CCND2, ARHGDIA, CHUK, CADM1, MYB, SLC6A4, RAF1, IFNG, SOX5, FGF2, VEGFA, METTL13, HDGF, NCOR2, WEE1, APP, CDK6, TLN1, MAP7, RICTOR, FGFR1, HMGA2, PTGS2, SOX6, BIRC5, KRAS, BCL2, RECK, PRDM4, CCNT2, CD274, CDS2, ADORA2A, HGF, CCND3, NOTCH2, CAPRIN1, CHEK1, BACE1, ACVR2A, WNT4, CCND1, BRCA1, RPS6KB1

Column: mmc2.xlsx-Foglio1-Unnamed_57
Genes (69): HDAC6, MYCBP, BSG, KDM3A, MECP2, SLC2A1, BDNF, CD151, MTDH, CDKN1A, EEF2K, PPARA, PTEN, HTR2C, UBR5, RAB5B, WNT1, HDAC4, MTHFR, PTMS, BTG1, NLRP3, SP1, HIF1A, MAOA, BMP7, AKT1, NET1, IRF5, TIAM1, AKT2, HMGB1, PHF8, BMPR1B, RCOR1, CCN1, TCF7, CREB1, SNAI1, ESR1, BMP6, NCOA1, ZFP91, TCEAL1, MMP14, PPM1K, LGALS1, RGS2, LGALS9, NTRK2, ERBB2, TFRC, CXCR2, PLK1, SIRT1, CCNA2, CSF1R, CDH5, TACC1, MTA1, ARPC5, MAPK14, SFRP2, MYC, ERBB3, TET2, ACVR1C, ACLY, MECOM

Column: mmc2.xlsx-Foglio1-Unnamed_58
Genes (20): IGF1R, HMGA2, SYT7, FASLG, MYCN, MPL, MMP9, AGO1, EIF3J, ARID3A, TNFRSF10B, WNT1, SMC1A, LIN28A, TNFAIP3, EZH2, CCND1, PLK1, AURKB, IGF1

Column: mmc2.xlsx-Foglio1-Unnamed_59
Genes (23): STAG2, FGB, ERCC1, RECK, CTNND1, IFNG, FGA, RSU1, MGMT, UGT2B17, LMO4, RDX, FRAT1, IGFBP3, NLK, AKT1, MET, ANG, FGG, ZEB1, ELF2, PHF10, GAB1

Column: mmc2.xlsx-Foglio1-Unnamed_60
Genes (56): LPL, ROCK2, RELN, RHOC, SOX9, FERMT2, SLC45A3, TWIST2, CD274, EIF4EBP1, CDK6, CCND1, CCND3, CDH1, FOXC1, NFKB1, TERT, SENP1, CD44, EID1, EZH2, FOSL1, MXD1, SIRT1, BLCAP, BCL11A, ZEB2, LCN2, IGF1R, ADGRA2, RARA, KDM5C, YAP1, NLRP3, VIM, MAP3K11, EED, RMND5A, HIF1A, S100A1, SNAI2, PLXNB2, GNAI2, SUZ12, BAG1, SOX4, H2AX, ARHGEF3, TMEM40, FHL1, CASP3, AKT1, EGFR, TIMP1, PTK2, DEK

Column: mmc2.xlsx-Foglio1-Unnamed_61
Genes (78): GATA2, WDR77, SCAMP3, BNIP3, SP3, MYT1, RARA, YWHAZ, ZBTB10, SFRP1, BTG2, SLC6A8, RXRA, YAP1, SIGLEC1, HIF1A, THRB, SP1, WEE1, ABCA1, DKK2, IGF1, PIK3CG, MRC1, FBXW7, PPARG, SP4, FSTL1, PEBP1, SMAD4, PAX3, EGFR, KRAS, CREB1, TRIM27, GFPT2, LAMP2, LDLR, SEMA6A, SPRY2, SMAD5, PSAP, DPYD, HOXA10, SEMA7A, GSK3B, TFPI, FOXO1, GRB2, APAF1, HIPK2, PRKAA2, MAPK14, IFNG, PHB1, APC, MAP2K4, TP53, CDC27, MET, HMGCR, PDZK1IP1, SLC7A11, NFE2L2, NF1, WNK1, PDS5B, PINK1, PHLPP2, TARDBP, SMAD2, GATA3, ATF3, SYK, USP46, PLAG1, CCND1, FASN

Column: mmc2.xlsx-Foglio1-Unnamed_62
Genes (11): PAX6, ACVR1, BAX, ADAM10, SHC1, CDC25A, KRAS, BCL2, CCND1, IL6, MAX

Column: mmc2.xlsx-Foglio1-Unnamed_63
Genes (55): CX3CL1, MMP13, NOTCH1, LDLR, CCNT1, NR2F2, OSBPL6, VEGFC, PAX7, FOXO1, CREB1, PHB1, NR5A2, HIP1R, SHC1, CCNG1, DPYD, SMAD2, MFF, ABCA1, PSAP, KHSRP, TRAPPC2B, TGFBR1, CYP1B1, CDH11, SEMA6A, VAV3, MET, CCNA2, PLK2, NF1, VDR, EYA4, ATG10, PPARG, CD44, EDNRA, RET, ST14, ADORA2B, FZD7, THBS2, CDH5, FOXJ3, PINK1, WEE1, ROR1, PAX3, RUNX1, HMGB3, CRISP2, CYP3A4, THBS1, EGFR

Column: mmc2.xlsx-Foglio1-Unnamed_64
Genes (49): E2F5, APC, TNFSF11, JAK1, WEE1, MFN2, TWIST1, SMAD7, BCL2L11, TCF4, PTEN, STAT3, VEGFA, ATG16L1, MMP2, RHOC, RBL2, SETD2, CCND1, E2F1, ZBTB4, CASP7, TNFRSF10A, PKD2, PURA, EOMES, ITCH, MAPK9, APP, RBL1, CCND2, RUNX3, SLC2A4, IRF1, TCEAL1, DAB2, HIF1A, TRIM8, KAT2B, RB1, PRRX1, E2F3, NIBAN1, CRY2, CASP8, CNN1, FYN, CDKN1A, CYBB

Column: mmc2.xlsx-Foglio1-Unnamed_65
Genes (12): GRB2, RUNX2, GSTZ1, BCL2, NR5A2, UGT2B17, ACVR1C, BMI1, UGT2B15, TGFBR1, IGF1R, TGFA

Column: mmc2.xlsx-Foglio1-Unnamed_66
Genes (19): AGR2, BMP7, ID4, SREBF2, TAB3, IKBKG, MTOR, ANXA2, E2F1, TAB2, SOX6, MTDH, BIRC6, MAPK1, DNMT1, CTBP2, MAP1LC3B, SREBF1, GEMIN4

Column: mmc2.xlsx-Foglio1-Unnamed_67
Genes (12): GDI1, SRF, MAPK3, MECP2, FIS1, TBL1X, RHOA, NOTCH3, HDAC4, ALCAM, CKB, FHIP2B

Column: mmc2.xlsx-Foglio1-Unnamed_68
Genes (47): HLA-G, BCL2, TMED7, ITGA5, IL15, MAP3K9, MET, IKBKB, RUNX3, ITGA9, MAP3K4, ITGB8, DNMT1, FOXK2, INO80, RPS6KA5, ALCAM, CDKN1B, TGIF2, PDIA3, ERRFI1, CCKBR, BCL2L11, QKI, HOXC8, USP4, ACVR1, WNT10B, DNMT3B, SOS2, NR1I2, SMAD2, S1PR1, MAFB, MMP7, TGFB2, ROCK1, STAT3, VAV2, PBXIP1, IRS1, CDC25B, WNT1, UBAP2, SERPINE1, BAX, NRP1

Column: mmc2.xlsx-Foglio1-Unnamed_69
Genes (41): TCF4, NR2C2, PDE4A, TLR4, TAB1, MT-CO2, IGF1R, HAS2, DAPK1, CCND2, USP9X, TCF7L2, CHORDC1, EZH2, PTGS2, COL1A2, MIEN1, EPHA2, GATA4, LARP1, CD38, ARL4C, RB1, CCNE1, PRKCD, HGF, SMAD1, CCN2, JAG1, ATF2, TRAF5, NAMPT, PTEN, ULK2, CDK6, KPNA2, PLOD2, FH, ST8SIA4, ABCA1, IGF1

Column: mmc2.xlsx-Foglio1-Unnamed_70
Genes (40): TNC, RASA1, SIAH2, TRIM29, VEGFC, MAPK1, FMNL3, BRCA1, FMN2, PLAUR, LRG1, ARPC5L, TFF2, SP1, FOXA2, DAAM2, EPN2, TCEAL9, ROCK1, CRKL, SOX17, CXCR4, ZEB2, RB1, PTPRN2, DKK1, BCL2L2, RUNX2, UBE2F, CCNB2, IGF1R, BIRC5, MERTK, MYC, TUG1, POU5F1, PARP1, ID4, GRM4, SOX4

Column: mmc2.xlsx-Foglio1-Unnamed_71
Genes (64): UHRF1, PRDM1, NGF, TGFBR3, UHRF2, AURKB, KRAS, AURKA, APP, CDC34, AGO4, KRT5, RAB40C, ARG2, FOXA1, SNAP23, BZW2, TRIM71, CCND2, IGF2BP1, CDK6, WNT1, CNTF, LIN28B, MYC, NKIRAS2, EZH2, NR1I2, CASP3, LIN28A, CASP8, CASP9, HMGA2, CCR7, AGO1, HMGA1, VDR, MPL, PARP1, TMED7, TNFAIP3, EDN1, EGFR, EWSR1, PAK1, BMP2, CDKN1A, HAS2, IGF2, NRAS, E2F2, IL6, SDHA, TNFRSF10B, PKM, RRM2, MAP4K4, HRAS, E2F1, DICER1, STAT3, NF2, RAVER2, ITGB3

Column: mmc2.xlsx-Foglio1-Unnamed_73
Genes (26): HOXA1, FASN, BMAL1, MAP3K7, RORA, SDC1, SRSF1, EPHA4, MAPK8IP1, BDNF, PIK3CG, USF2, TRA2B, SERPINE1, MMP14, MAP2K6, NOD2, ACTG1, BTRC, NCOR2, SKA1, BCL2L11, PTEN, BCL6, GP1BA, CHL1

Column: mmc2.xlsx-Foglio1-Unnamed_75
Genes (14): CDK2, SRSF11, TTK, MEPE, NRIP1, ACVR1C, ATG4C, PIK3R1, AGO2, IGF1R, SLC16A1, CBS, KLF15, CASP8

Column: mmc2.xlsx-Foglio1-Unnamed_76
Genes (70): PER1, IGFBP1, MMP15, SRSF10, DNMT3A, COL21A1, AKT3, KLF4, WNT4, GAPDH, HMGCR, TDG, AKT2, PDGFRB, CCNA2, TGIF2, ITGA6, COL7A1, VEGFA, CREB5, MYCN, FBN1, TARBP1, LRP6, CNOT6, PHLDB2, CDK6, FGB, LAMC1, COL5A2, COL1A2, ADAM12, FZD4, BACE1, CD274, CCND2, SP1, LOX, SMARCA2, MMP2, TIAM1, COL3A1, DNMT3B, PPP1R13B, CTNND1, ITGB1, COL10A1, SPARC, COL1A1, BCL2, FGA, SIRT1, MCL1, FRAT2, NASP, COL4A1, FGG, COL4A2, RCC2, LAMC2, TET2, COL15A1, PTEN, MMP24, CDC42, RFX7, FZD5, TPM1, SERPINH1, TFAP2C

Column: mmc2.xlsx-Foglio1-Unnamed_77
Genes (8): RUNX3, SYK, STAT3, NKD1, CXCL2, FASN, TERT, TRAPPC2B

Column: mmc2.xlsx-Foglio1-Unnamed_78
Genes (18): IL6, MYD88, GIT1, FGF21, MTHFR, GPC1, ZBTB2, PTGER2, KAT8, FOXM1, FGFR1, SP1, BBC3, FASLG, RGS17, PPM1F, MMP9, RIGI

Column: mmc2.xlsx-Foglio1-Unnamed_79
Genes (76): MCL1, KLF6, XIAP, RUNX1, PHLPP2, PTPN11, DUSP6, RASSF6, PTPN22, TGFBRAP1, PGR, HIPK2, SFRP4, PRAP1, IFNG, RGS5, ABCG2, SAMHD1, RALA, BCL2L11, NLK, PPP3CA, GATA6, DUSP5, CTNNB1, DDIT4, ATM, RNF2, TWIST1, BCL2, RASSF1, MTMR3, CDX2, TCF4, CDKN1B, HRAS, VEGFA, KRAS, ZNF763, CARD11, PTEN, PRKCD, EGR1, PRKN, WIF1, AHR, STAT3, MAPK1, PBX3, KAT2B, NRAS, TIMP1, GPR78, BAX, DDX3X, MAP2K1, PROX1, CBLB, NOTCH1, FOS, INPP4B, GPD1L, SIRT1, ATG5, CDKN1A, E2F5, COL16A1, RGS16, PLAG1, TGFBR1, RAP1B, CTDSPL, TERT, TUSC3, CEBPA, CD4

Column: mmc2.xlsx-Foglio1-Unnamed_80
Genes (10): MAP2K7, FHIT, ERBB2, DOHH, E2F1, GRIK3, NRP2, ING5, SP1, PHLPP1

Column: mmc2.xlsx-Foglio1-Unnamed_81
Genes (6): SIRT2, BACE1, PTP4A1, MDM2, NOVA1, BCL6

Column: mmc2.xlsx-Foglio1-Unnamed_83
Genes (20): TGFBR1, KRAS, MYC, HMGA2, THBS1, TNFRSF10B, HOXB1, IL13, BMI1, GAB2, BCL2L1, CDKN2A, AGO1, DDR1, AKT2, CASP3, IGF2BP1, COL1A2, SMAD2, FN1

Column: mmc2.xlsx-Foglio1-Unnamed_84
Genes (32): COPS8, TRIM71, MYC, MAP4K3, NRAS, CDC25A, BCL2L1, CEBPB, TRIB2, MTOR, PBX3, DICER1, CORO1C, COPS6, AGO1, IL10, GPS1, IGF1R, HMGA2, NUMB, MPL, RICTOR, PBX2, STAT3, CASP3, ITGB3, IL6, TNFRSF10B, HSPA4, TGFBR1, CCND1, WNT9A

Column: mmc2.xlsx-Foglio1-Unnamed_86
Genes (75): CNOT6L, L1CAM, TGFB1, CD40LG, SMAD4, STAT1, ROCK1, RHO, HOXD10, CARD10, SMAD2, CCND1, MT-CO2, FAF1, ICAM1, IRAK1, KIF22, TRAF6, ERBB4, WASF2, CPM, CXCL8, CFH, RARB, HNRNPD, NOTCH1, CCND2, NUMB, MTA2, CXCL12, CASP7, RHPN2, SOX2, UHRF1, RHOA, FAS, LFNG, PRKCE, SMN1, SOS1, TLR4, PA2G4, FADD, CCNA2, SLPI, RNF11, ELAVL1, PTGES2, MIF, TLR2, FANCM, RAC1, TIGAR, PLAUR, CXCR4, NOTCH2, IRAK2, SIKE1, IL6, LAMC2, NOS1, COPS8, CCL5, BCLAF1, BRCA1, CD80, BRCA2, NFAT5, DUSP1, PTGS2, LRP2, EGFR, NFKB1, CDKN1A, CDKN3

Column: mmc3.xlsx-Foglio1-Additional_file_3_Factors_associated_with_purified_EVs
Genes (161): IGFBP3, FGF4, IL4, PDGFB, ERBB3, IL17B, IGFBP1, GDF15, IFNG, IL6, CCL19, GH1, PROK1, SERPINE1, PPBP, FLT4, PI3, CCL5, LIF, FST, TNF, CXCL8, IL1B, MST1, BMP5, CDH1, CXCL10, ICAM1, CCL25, CNTN2, CCL23, IL12A, IL16, NRG1, PECAM1, CCL4, TNFRSF8, CSF1, CCL27, CCL15, LCN2, CCL3, CCL2, VEGFD, IL23A, ANG, CTSS, IFNL2, TNFRSF1B, TIMP2, CXCL13, TREM1, FCGR2B, IL10RB, SIGLEC5, GDNF, CCL16, IL17RA, IL2RA, IL6R, PF4, CCL24, CXCL12, IGFBP2, BTC, TIMP1, CCL17, TGFA, IL13, CD14, NTF3, FGF7, CSF2, CXCL11, CXCL5, BDNF, BMP4, CSF1R, IL2, IFNL1, EGFR, CCL11, CXCL9, CCL28, NTF4, NGFR, TNFRSF21, CCL14, HGF, CCL1, XCL1, INS, FASLG, CCL8, FLT3LG, FGF2, IL17A, CCL20, KIT, TGFB3, CCL26, VEGFA, TNFRSF1A, DKK1, BMP7, PGF, IGFBP6, TNFRSF18, CSF3, IGF1, TNFRSF17, CCL21, SELE, CRIPTO, HBEGF, IL12B, NGF, KDR, TGFB1, IL5, IGFBP4, CEACAM1, IL10, CCL13, IL17F, CD80, SELL, IL7, SCARB2, CXCL6, EGF, LTA, TNFRSF14, PDGFA, MOK, TEK, IL18BP, IL1A, CCL7, TNFRSF11B, CD40LG, CCL18, ICAM2, MIF, IL1RN, LYVE1, TSLP, IL13RA1, PDGFRB, CCL22, IL31, AXL, TNFSF14, IL6ST, AREG, ENG, KITLG, CXCL1, CXCL16, IL15, SPP1

Column: mmc5.xlsx-Foglio1-Additional_file_5_EVs_fibrin_gel_released_and_combination_effect_on_OA_chondrocytes_transcriptional_profile
Genes (14): MMP1, CTSS, GDF9, TNFSF11, IL1B, MMP3, MT-CO2, IL6, IDO1, IL11, CCL5, CCL8, CXCL8, FGF2
